Source: Rummagene, which extracts columns of genes from supplementary tables. Genes are given as human symbols even where the study used another organism, and not in the table's order.

Genes (8): HTRA3, DMRT3, ANXA2, PIK3R1, AMH, ADAMTSL1, WNT5B, OSR1
Column: 12864_2020_Article_6852.nxml--Genes
Caption: results (Fig. 9). The primers used for the 9 genes are listed in Table **3**  PCR primers used in this studyOSR1ANXA2HTRA3PIK3R1ADAMTSL1AMHNKX2–1DMRT3WNT5Bβ-actin

Paper: PMC7318502
